Source: Rummagene, which extracts columns of genes from supplementary tables. Genes are given as human symbols even where the study used another organism, and not in the table's order.

Genes (7): BAX PROM1 MMP9 BCL2 TP53 CASP8 CD44
Column: 40001_2023_Article_1014.nxml--Gene_name
Caption: For this test, 3 × **1**  The primer pairs sequences used for qRT-PCRE6CD133CD44NanogBAXBCL2Casp-3Casp-8Casp-9MMP9P53

Paper: PMC9862546
